Paper: PMC11335195
Source: Rummagene, which extracts columns of genes from supplementary tables. Genes are given as human symbols even where the study used another organism, and not in the table's order.

Column: 18_2024_Article_5314.nxml-Table_1-Promoter_affected
Genes (5): SEMA3C, FOXA1, TERT, MDM2, FGF5
